Paper: PMC7449955
Source: Rummagene, which extracts columns of genes from supplementary tables. Genes are given as human symbols even where the study used another organism, and not in the table's order.

Column: PRP2-8-e00645.nxml--Isoform
Caption: segments from the four donors are shown in Table 5 (P450 isoforms) and Table **6**  Specific activity of non‐P450 drug metabolizing enzymes in CHIM derived from 10 consecutive 12‐inch segments of the small intestines of four donors. Segment A was isolated from the 12‐inch segment proximal to the pyloric sphincter, while all other segments were 12‐inch segments distal to segment AUGTSEMSULTFMOMAOAONAT1NAT2CES2
Genes (10): CYP1A1, CYP1A2, CYP2A6, CYP2B6, CYP2C19, CYP2C8, CYP2C9, CYP2D6, CYP2E1, CYP2J2

Column: PRP2-8-e00645.nxml--DME_pathway; PRP2-8-e00645.nxml--DME
Genes (5): AOX1, CES2, NAT1, NAT2, SLC35A2
